Gene lists read by software from the paper's tables and supplementary files (Rummagene). Names were converted to human gene symbols, whatever the organism studied; row order is not kept.

Genes (8): ARPC1B SORT1 SORBS2 CACNA1H SVIL FNBP1L MYL5 ANG
Column: ijmm-39-04-0831.nxml--Fold-change_per_T-MSC
Caption: and downregulated in T-MSC-derived myogenic cells and hSKMCs compared with T-MSCs (Tables I and **II**)  List of downregulated myogenic genes in the T-MSC-derived myocytesT-MSC-derived myocytesABHD5ADAM12ADAMTS6AFPNRG1ADRB2FGF2KCNJ8MYL9

Genes (9): ABHD5 FGF2 KCNJ8 AFP MYL9 ADAM12 NRG1 ADAMTS6 ADRB2
Column: ijmm-39-04-0831.nxml--Gene

Paper: PMC5360438
